Paper: PMC9840295
Gene lists read by software from the paper's tables and supplementary files (Rummagene). Names were converted to human gene symbols, whatever the organism studied; row order is not kept.

Column: 10194_2022_Article_1537.nxml--Genes
Caption: probands in Family 1 than that of nonfamilial TN subject group (Fig. 3) (Table **4**)  Differentially gene expression in ISR-related gene (according to Gene Ontology) in probands in Family 1 and nonfamilial TN subject groupEIF2AK1EIF2AK4EIF2S1OMA1QRICH1NFE2L1BATF2IMPACTBANF1NFE2DELE1CEBPECREBZFEIF2AK3NFE2L2CREB3ATF4BATF3FOSFOSL1/Fra1PPP1R15A
Genes (9): ACVRL1, AMACR, COL4A1, MARS1, MFN2, PINK1, POLG, SCN10A, SH3TC2

Column: 10194_2022_Article_1537.nxml--Gene_Name
Genes (20): ATF4, BANF1, BATF2, BATF3, CEBPE, CREB3, CREBZF, DELE1, EIF2AK1, EIF2AK3, EIF2AK4, EIF2S1, FOS, IMPACT, NFE2, NFE2L1, NFE2L2, OMA1, PPP1R15A, QRICH1
